Paper: PMC5764334 (part 3 of 6)
Source: Rummagene, which extracts columns of genes from supplementary tables. Genes are given as human symbols even where the study used another organism, and not in the table's order.

Column: pone.0190950.s002.csv--Unnamed_43
Genes (212): TFAP2A, RBCK1, HEYL, RBP4, PTBP2, CCKAR, ABCD3, TBX4, HBA2, TRAF5, LRP6, ADD1, PAK1, THBS1, IL6, FLT4, ENPP2, EDNRA, NETO1, ABI3BP, BMP7, RRAGA, PRDX2, ATP8B2, EPHA4, NKX2-5, CHRM3, TBX2, KCNA5, HOXA11, WNT16, EPHB3, OC90, MUSK, CXADR, FKBP1A, ARHGEF26, KCNJ16, PRSS33, ZP3, MAPK14, ALDH1A2, SEPTIN9, KCNA6, HSPG2, KCNB2, SLC6A6, ERCC6, F2R, FGFR1, COL1A1, HLA-DMA, B4GALNT1, ARC, NGF, MTSS1, KRT1, ACVRL1, SFRP4, INPPL1, DICER1, NPTN, SYDE1, MTMR6, TYMS, TTN, DIAPH1, MYO19, PRKCD, ANO5, JPH4, CHRNB2, GABBR1, ANO1, CRIM1, DCXR, SLC26A1, TTYH2, PML, AZU1, ADAM2, ITPR3, HOXA9, ENPP1, NRIP1, TWF2, NF2, DOK4, ATP8B1, RNF31, NR3C1, RANGRF, JUP, POU4F3, MIB1, SPOCK1, NBL1, HTRA3, KCNK1, RPS6KB1, ARHGEF7, GABRA5, HIPK1, CD4, IL18, FFAR4, POU3F2, LIG4, ADAMTS16, VAV1, ERMP1, DLC1, PDGFRA, ATP6V1B1, GLP1R, TIAM2, DSC2, VEGFB, PDGFB, ILK, ARHGEF1, CSF1R, SLC7A11, LHCGR, ANO6, LAMB1, ENTPD4, GLTPD2, PCNT, GLRB, NOS3, HDAC3, SHANK2, FHOD1, PTEN, ALDH1A1, CNBP, SLC24A2, GRIP1, PICALM, CACNA1C, STK11, RARA, AIF1, CASR, CACNA2D4, HCRT, RARG, ROR1, CALM2, CYP1A2, ACHE, AFP, ADRA1A, BAMBI, DMC1, EP300, CLCA4, STIM1, GJA10, KCNJ2, IGFBP3, ATP2C1, RHOG, GPHN, FKBP4, FGD4, MYOCD, ANKRD27, HTT, HOXA13, CACNG3, SYK, APOC2, MCF2L2, DPYSL2, ISLR2, REG3A, SCN2B, PKP4, TRPC7, CCL21, AXIN2, SIX4, FOXL2, CADM1, CACHD1, PTK2, TTYH3, RAPGEF1, STRA8, SNX11, CREB3, FHL2, TP63, NPPB, ATP6V1C1, KCNS2, CHI3L1, S1PR1, CAMK4, CELSR1, BMP2, SEMA4D, CH25H, PTPRJ, MYO6, ARID3A, FBN1, FGF4, LOX, TGFB3

Column: pone.0190950.s002.csv--Unnamed_44
Genes (206): LHCGR, HLA-DRA, NOD2, ITGB6, ATP6V1E1, PLA2G5, IL6, FGFR1, PAK1, APOC2, TGFB1I1, ECE1, PLEKHG2, SEMA3E, SYNGAP1, ACHE, TWIST1, HIF1AN, CD1D, NCKAP1L, ABCC8, SFRP4, DDX5, CRB1, STEAP2, PRKAR1B, EDNRA, MCF2L, PAX8, MAP3K1, GRM5, NPNT, PRKAB1, ACTB, FGF9, KCNK1, LRP6, ABI1, ABCB5, TRPV1, PINK1, PPP3CA, STIM1, YWHAB, ALDH1A2, SLC36A1, CHI3L1, MET, CBX6, NR1I2, STRA8, CALCR, KCNJ1, HSPA5, ENPEP, CHERP, ARHGAP8, FKBP4, NEURL2, CCDC6, COL28A1, MYO15A, CACNA1C, OPRD1, NMU, GH1, MYO1B, VIL1, HRAS, TNFRSF11A, LHX9, CCKBR, BAAT, CAMK1D, ANO2, FERMT3, IL26, CPQ, ITGB1, PKD2, PTPRJ, PRSS33, ISLR2, COL6A1, OGDH, APC, RASGRF1, PRSS58, GUCA2B, FFAR1, SYK, SOX9, TNF, MARCO, CTBP1, SYNPO, ARHGDIA, GPLD1, OXT, CACNG3, CCKAR, GPR55, KCNB2, CLIC4, TINAG, RARA, GABRP, SPP1, KCNS1, PRUNE1, TWF2, LMTK1, AGRN, FERMT2, STAT5A, SERPINA3, CHRNA2, SULF1, MYOG, ADAM12, MAP3K3, PDE8A, DRD4, KCNJ15, EPHA7, NR1I3, GRHL3, FADD, COL11A2, KCNH4, FOSL1, ITIH4, SMPD2, SPRY2, PLA2G2F, WNT3A, GREM1, PCNT, TACR1, NGF, JAK2, WNT10B, FXYD3, PRKCH, KCNA4, MTSS1, SLC9A3, FGFR4, ATP5F1C, DOCK4, PLCB2, RALBP1, PAX7, SEMA4F, SEMA4D, HDAC5, FGFR2, GSK3B, HES5, APOE, ATP2B1, MSTN, CXADR, POU4F1, PRKAB2, TSC1, FABP1, B4GALNT1, ARL6, DLK1, ASPH, FKBP1A, PENK, CTLA4, LIG4, ADAM2, ACTN2, AMIGO1, SCAI, ATP9A, KCNJ13, CAMK4, EDN3, TGFBR3, ITPR3, RNF6, TGFBR2, KIF26B, PDE1B, HLA-DMB, PPP2CA, MUSK, DRD2, ATP2B4, LIMK1, THBS4, GRIN3A, RBP4, GLI3, SCRIB, LPAR1, TIAM2, CNIH3, CLCN6, ATP1B1, SRSF9

Column: pone.0190950.s002.csv--Unnamed_45
Genes (202): GSK3A, PSEN1, AKT2, KCNB1, TBX18, ACAA1, SFRP4, ATP1B3, NPNT, TEK, PRKAR1B, PRSS58, AMER2, ARHGDIA, CTTNBP2, NDEL1, IGF1, TPM1, STAT3, ABCD3, MYO10, RBP4, WT1, OPRM1, TGFBR3, ARAP1, GNAI2, SEPTIN9, ADRA2A, PLEKHG1, KCNA4, GRIK4, LHX9, IGFBP5, CALM2, SLC27A1, PBX1, RALGAPA2, ALDH1A3, SRC, NOTCH3, PPP1R9B, AGT, CD4, CYP26A1, P2RX6, GABRB2, PANX1, ADRB1, ENAH, KCNT1, NLK, FBXO45, FGR, ANO3, CCKAR, ATP13A5, SOX17, NPTN, PAX8, TRIP6, PDGFB, VEGFB, FOS, APOA2, HNRNPA1, ST6GALNAC4, HLA-DMA, ASPH, ADRA1A, ATG5, SHANK2, TTL, JAK2, NEFM, ABI1, SDC2, PML, CXADR, GDF2, PKD2, NOD2, AVPR1B, ADAMTS20, ATP9A, SIK1, DIAPH1, INHBA, BMP5, INPP5J, TDP2, NPAS2, NR2E1, SMAD3, SLC12A6, ZNF703, JPH4, DBH, SLC8A2, DRD1, CACNG3, SCAI, PRKCG, BMP7, NKX2-3, SLC9A5, IHH, BMP3, CACNG2, PRKAB2, CTLA4, ILK, ATP11A, MUSK, EZR, YBX3, KCNQ3, CD163, DAPK1, ATP2B4, P2RX4, TFAP2A, SYNM, LIMA1, LDLRAP1, SLC16A10, PLCB2, FGFR2, APOE, SULF2, DLG5, ITGA6, CHRNA1, ENPP3, EXOC3L1, HCLS1, SYK, BCL6, PTPN13, TCHP, PLCD1, GIT2, CASR, MARCO, IER3, GDNF, LMTK1, APLP1, COMP, THY1, ARHGEF12, SORT1, BMP2, GRHL3, SLC17A1, CDC42EP2, SLC4A5, APOL1, FGFR4, PDGFRB, PPARG, PCDHB2, LRP6, KCNK1, ARHGEF40, ATP6V0E1, HSPB1, APP, ALB, NKX2-1, CHRM2, ATP5F1A, DAXX, CCN1, TGFB1I1, STEAP2, ITGB1, TRIO, GNAT1, STK36, SCARB1, GIP, ANXA2, ITGA10, AZU1, FKBP1A, SMYD1, CXCL13, EDNRA, HTR2B, WNT3A, KATNB1, STAT5B, MYH9, COLEC11, ERMP1, NOS1, ZP2, CACNG7, GRIN2A, SOHLH1, ECE1

Column: pone.0190950.s002.csv--Unnamed_46
Genes (198): NTRK3, STXBP2, ENAH, GABRR3, AZU1, MAP1B, SYNGAP1, APBB2, GLI3, CACNG2, MAP3K14, PLXNB2, TJP1, GRIA2, SLC8A2, RABGAP1L, ESRP1, SORT1, PVR, SYDE1, NCR3, PCSK1, TES, LEF1, SCG2, ACVR2B, ZFYVE1, CER1, ST6GALNAC6, CD44, FOXL2, BMPR1B, KCNJ5, CTNND1, TRPC3, TCAP, ALDH1A2, BHLHE22, VEGFC, TGFB2, SERPINF2, BDKRB1, RPS3, GNA15, S1PR4, ZFP36, FGD2, GABRB3, ARHGEF10L, LHCGR, ABCC2, FCN1, CACNA1S, BMP5, TGFB1, TTYH3, AMPH, PABPC1, HCN1, SLC22A4, RARG, MUSK, DDR1, MADCAM1, TLE4, SMAD1, ANO6, PTK2, SCRIB, RGL2, PDPK1, IL6R, TDRD7, PLA2G2C, RCSD1, CHRNB2, CALM2, SLC9A1, MAPK14, WNK2, ILDR2, GALR1, SIX4, CCNB1, PRKCQ, CACNG7, CACNB1, ROS1, ATP6V0E1, INHBB, CYP19A1, HMGCR, TINAG, SIGIRR, PLA2G4F, FGFR2, PDE1B, ESRRA, COL1A2, HR, CACNA1C, EPHB3, CCL2, KISS1R, NPPA, ADCYAP1, KCNK1, GNAI2, TRIM32, HLA-DMB, SLC26A9, MYL12B, ECE1, LZIC, ANO10, SCN2B, ZFPM1, ADNP, ATP1B3, KCNC3, NOTCH1, PRKCG, ENPP2, ATP9A, CHI3L1, BAG1, RYK, CXCR4, PCOLCE2, ARV1, FGF20, LHX6, PRKAG3, NBL1, HTR2A, PRRX2, NMU, MYO1C, ATP1A3, KCNB1, TRPM1, PRKAR1A, ITPR3, CRK, LMNA, ST6GALNAC4, ARHGEF7, CX3CR1, MYO1E, ESR1, ADRB1, SULF2, EZR, TWIST1, HYAL1, SLC24A2, GRM1, SYK, KCNK5, SELP, PCDHB3, DLG2, DIS3, EFEMP1, TLR3, KATNB1, NID1, PRTN3, AGRN, BMP7, PLSCR4, FXYD2, PTEN, ACVR1, CCL5, CCR5, ASPN, MYO18A, ADAM8, AHI1, SEMA7A, FLNC, LRP6, OPRD1, GJA3, CASR, TFAP2A, ARFGAP3, NPHS2, ZMPSTE24, RBP4, FGD5, GATA6, NFIB, BMP2, KCNJ15, SHH, TEK

Column: pone.0190950.s002.csv--Unnamed_47
Genes (196): TGFBR1, GHRL, CAT, CYP17A1, ESR2, ATP13A4, TGFB2, ACTA1, ATP1B3, TXK, CSGALNACT2, CDK5, ALOX5, GIP, MARCO, TES, PPARG, APP, PRTN3, RALGAPA2, APBB1IP, KCNJ1, TRPC3, EDN2, HCK, YWHAE, CCKAR, ADCY7, KCNH2, LRP5, ST6GALNAC6, CTNNB1, PLCE1, CLIC6, YBX3, HLA-DPA1, WNT7B, FGR, FBF1, MYO15A, SLC9D1, DDR1, GRIA2, SOX8, ADAM9, ATP4B, S1PR1, GABRA6, TNF, RIN2, CHRNA4, PDGFRB, SCN2B, NPPC, LILRB2, RELN, HOXA11, UBE3A, CACNG2, BMF, BMP10, BMP7, TTYH1, CRIM1, CD36, PDE7A, CLCN7, DIAPH1, CCR5, GRIN2A, MAP3K7, LOXHD1, RCAN1, RIMS1, FSHR, E4F1, FOXF1, ZPBP, C1QTNF5, ABCC1, THY1, P2RY6, SMAD1, PITPNA, ADAMTS1, CTNND1, S100A2, RHOG, SOX17, IL7R, LEMD3, ATP6V1E2, PPP3CA, HOMER3, PDE9A, FGF1, EPHB3, ADCY2, AIF1, KRT84, USHBP1, MERTK, ACVR2B, ERBB2, CARD11, SOBP, EMID1, TECPR1, GLP1R, RBM25, GABRG2, HYAL2, ABCC2, AVPR1B, ATP1A2, PSEN2, PTK2, ARHGDIB, NOTCH1, CTLA4, CNR2, GRIN1, MAP3K1, LRP4, CACNA1A, SEMA7A, NKX2-3, SLC12A9, PTK2B, GIMAP5, KCNV2, SNCA, KCNB1, HTR2A, MYO7A, NBL1, HOXA13, PCSK2, GNAS, PTGS2, EPHA5, IL23A, MTSS1, PLA2G2F, NDEL1, BCL6, HOXD10, STX1A, PSEN1, EDNRA, KCNF1, KCNJ4, DHRS2, CEP290, SLC7A9, ARHGEF33, REG3G, TBX3, CSPG4, ISLR2, PINK1, LAMB2, CARMIL1, DRD4, FGFR1, PDE1B, MCHR1, SIK1, GAS2L2, EPHA6, SLC24A4, FKBP1A, ARHGAP15, SEPTIN7, DLG4, ADAMTS13, TRPV1, TINAG, AGRN, EAF2, AFP, LPAR1, TEK, VASH1, CD226, TFAP2C, SNRPC, SEPTIN3, RANGRF, SOHLH1, FOXL2, DOCK9, S1PR4, PDPK1, NR1I2, RUFY3

Column: pone.0190950.s002.csv--Unnamed_48
Genes (196): JAM3, PLXNB1, SNCA, FASTK, APOE, IRF8, AHI1, PCSK2, ACVRL1, IL1RN, NEO1, STIM1, NKX2-3, WNT2B, CSGALNACT2, ETV4, CHST12, SLC17A5, LRRC4B, UQCRC1, SOX2, VEGFA, ATP1A3, DAPK1, HCLS1, TAL2, ARHGEF10L, ATP1A1, SCARA5, EGF, CACNA1C, PDGFB, KCNA1, PPP1R9B, TRPV1, CHRNB2, ABCB6, CNN2, ABCC1, TNNT2, MYH10, FSTL3, DOCK6, KATNA1, TRIB3, MLST8, INHBB, MPV17, DGKI, PTPRO, TLN1, NOD1, TNFSF11, TNFSF14, AVPR1B, MICA, CTNNA1, ENPP1, ADGRL3, BCL3, SOX18, HMCN1, EDN1, MAPK8IP3, GNA15, DRD1, PDLIM2, ITGB1, ARHGEF10, ENAH, DKK1, KCNS1, CTNNB1, MYLK3, PRKCZ, XYLT1, NOTCH1, NUMB, PKD2, FLT3, ABCC2, BMP5, PLCG2, CEP290, RBM24, IL1B, TTYH2, PCDHB14, KCNJ4, PRKCD, MUSK, DVL1, BMP2, NBL1, SOX9, ESRRA, SELL, TPRN, MMP14, SKIL, NRIP1, PSEN2, MYOCD, KCNC1, PDPK1, NOS1, PLK2, ANO1, PODN, DBNL, TBX3, MED24, GNA13, SPTBN5, NRP2, ADCY7, PKN2, COL22A1, CPTP, TNFRSF12A, LMTK2, CSF1R, SGCA, WNT9A, CTNNBIP1, C1QTNF3, SULF1, AEBP1, STAT5A, LMX1A, GPM6A, CPT2, PKP4, PTK2, PRKD1, CHRNA1, ARHGAP1, TNF, ACVR2B, CCKAR, BHLHA15, CELSR3, CCN1, KCNK5, TRPM8, NKX2-6, GLI2, MYO1F, CNGA3, CASR, HCN2, STMN3, SNX6, FKBP1A, LAMB1, P2RX7, GLP1R, KLK4, JPH4, ANO8, BEST3, RAPH1, PRKCQ, FSHR, NR2E1, RAP1A, GPHN, GABRA6, RABGAP1L, WNT3A, ADCY5, BRD8, TNNI1, BCL11A, RHOA, ADM, CDH24, ATP8B1, MAP2K2, PLB1, RASAL2, WNT5A, AGTR1, HOXA13, EPHB3, PLCE1, THY1, AXIN2, PEG10, KCNMB4, CLIC6, DRD4, LTBP2, ADRA1B, PNPLA3, TNS3

Column: pone.0190950.s002.csv--Unnamed_49
Genes (190): XCL1, ULK1, AGT, IRS1, ARHGAP29, GPLD1, NOX4, JMJD6, MYLK3, ITGB3, OPRD1, DRD3, GAP43, DBNL, SH2D1B, COL28A1, PKD2, ATP1B2, PIK3R1, NPY, CELA3A, SLC8A2, LIG4, KLK4, NRIP1, HIPK2, CAMK4, SORT1, BMPER, PML, ASPH, GABRR2, KCNF1, SVBP, KCNJ15, HLX, AADAC, JAM3, RAMP2, DRD2, IL6, ARHGAP17, ERMP1, MYO1C, EPHA4, SDC4, MAP2K2, DSCAML1, FZD6, PAK1, PTPRU, CDH1, ATP6V1E1, IQSEC3, GRIN1, GAB1, CD302, CLIC4, PMP22, ADORA2A, WNT7A, THY1, ACTC1, NUMBL, SLC24A1, OMG, CACNG5, CCL24, KCNA1, LRP8, CACNG7, ABCD2, ADCY5, APOL2, SLC4A7, GNA15, SULF1, MAN1C1, SPHK1, GABRR1, MMP13, PPARG, NFASC, HLA-DPA1, PRKCD, PINK1, TSC1, ADD1, CDC42BPB, CTNNA1, ARHGEF18, NOD2, PREX1, LIME1, CXADR, ACSL1, MSX1, CAPN5, APBB1IP, CCL2, DAPK1, EGF, AFP, CACNA1A, STAT5B, PLCD4, MAP3K5, PDGFRB, KCNJ16, NR1H4, ROR2, MAP3K10, GHRHR, TRIP6, RBM22, TEC, TBX18, PLCG2, FOXF1, PDE1B, ZFPM2, DLGAP3, ABCB6, HLA-DOB, PTPRO, TNF, CCDC88A, GRIN3A, COL1A1, PLCG1, EPB41L5, CACNG3, TBC1D2, AAMP, GRIK1, LRP6, ENTPD2, HOXA13, ZC3H12D, ACTN2, MMP9, CLCN6, POU2F1, SLC4A5, BASP1, FFAR1, GIGYF2, MME, ITGB1, TNC, SLC12A3, GFAP, PDPK1, ESR2, ABCC1, CARD11, COL5A1, ACVR2B, EDNRA, PLCB4, SIRT1, KCNMB2, HOXD11, RASAL2, ABCC8, ARAP3, LCK, FGFR1, PRKAR2B, SLC12A2, APOA2, KRAS, CHRNA2, WNT3A, CHST12, DOK7, TSPO, AQP1, ARHGAP24, ID1, RARG, SLC1A2, ADRA2A, PLXNB1, CIDEA, CALCR, EIF2AK3, SALL4, ITSN1, MMP12

Column: pone.0190950.s002.csv--Unnamed_50
Genes (188): CD52, PDGFRB, TRHR, ATP2A1, TNF, NR3C1, PTPN22, CHI3L1, DOCK8, TNFAIP3, EPHB2, IDE, JUP, ABCB6, PCSK1, HRAS, CHRM2, IL31RA, NOTCH1, ECM2, PIK3R1, CNTFR, LHCGR, IGF1, MME, AQP1, NHERF1, TFAP2A, SARAF, DUOX2, BMP10, GRM5, ATP8B1, CLNS1A, TWF1, TRPM1, DRD4, ITPR3, COL20A1, CDK5R1, MYH6, NSRP1, CLU, KCNK1, F7, SNCA, STAT3, FANCA, BASP1, PLCB2, CRLF3, RELN, GAP43, CACNA1S, MED1, DKK1, PRKAR1B, GNAI2, RHOB, ARHGAP24, CREBL2, DPEP1, MAPK1, SLC4A9, ADCY3, SH2B2, SYNGAP1, B4GALNT2, HYAL1, SLC38A10, AGTR1, DAB1, KLF4, CROT, ATP6V1B2, PLCD4, LMF1, C5, PDPK1, SLC26A6, ILK, KCNH5, CATSPERB, NF1, ACHE, ABCC8, ATP7B, BSX, CELA3A, ARHGEF11, TEC, PLA2G2C, KCNA1, HDAC3, CEACAM16, ABCC10, PCDH8, CACNG7, RARB, RARA, NOD2, CLCNKB, ADAP2, TONSL, SHC1, TRPV1, THY1, MYO1G, FOXF1, ARHGAP8, CCR5, KCNMB4, MAN1C1, LACRT, MUSK, DNM3, TAF4, LRP6, GLI3, WNT5A, CLPS, KCNMB1, CDC42EP2, GRHL3, KCNA7, ABR, NME2, SRF, MACO1, TBC1D5, GPLD1, CLK2, CLIC3, CRHBP, MMP3, EXOC4, AURKB, EP300, COL9A3, PCDHGA10, SOX9, ADGRB2, JPH4, HNF1B, ARHGAP27, COL7A1, ERBB2, MS4A2, DVL3, SPAG9, TGFB1I1, EZR, GRIN2A, MICA, OPRD1, DRD1, WNT3, FGF9, FGFBP3, LCK, ADRB2, PRKAR2B, CHRNA9, NR2E1, CPEB1, SPP1, KCNK3, GLMP, CD247, SEMA7A, TNFRSF11A, ADAM12, FERMT1, SLC12A6, MEF2A, GPR55, VAX2, ERMP1, NECTIN3, TIPARP, VEGFB, MTTP, MEF2C, SCN9A, BMP2, APOC2, WNT4, SHANK1

Column: pone.0190950.s002.csv--Unnamed_51
Genes (191): WNT5A, KCNA6, SEMA3A, GLI3, PLCB2, NR2F2, SRPK1, LHCGR, POU5F1, P2RX2, WWC1, FLT4, NTRK2, SEPTIN5, LPP, KCNJ13, CHST2, LGALS1, SLC27A1, KCNK12, ACTN4, FGFR2, ARHGEF38, ADCY4, PLCG2, TIPARP, AEBP1, ARRB2, ABCC10, KCNH4, CCL2, CALCOCO1, CSF1, GABRR3, ATP6V1G2, HOXA11, WNT7B, INHA, ROS1, SCN2B, TRPC7, DGKQ, PTPN6, BASP1, ACAP3, FAT1, GRM8, ANO7, STAT5A, SLC4A1, HTR2A, TNFSF4, PCSK1, FSCN2, BDNF, EPHA5, IL6ST, GRAP2, FREM2, ACACB, ATP13A1, IL18, GABRG2, MEF2C, CDON, FGFR3, IL17F, CACNB4, TGFB2, RING1, TTYH3, SALL1, PLCE1, HYAL2, EDN2, SOHLH1, MYH6, CD4, SFRP4, SLC18A3, BMPR1B, RCAN1, OCA2, ARHGEF10L, TSHZ3, MS4A2, ROPN1B, MYH10, OPRM1, PYGO1, USP14, VASP, ANTXR1, CNN2, GABRA6, STIM1, ALOX15B, SLC8A2, CDK5, NDUFS3, ECT2L, ITGA1, PITX2, FGFR1, SMAD4, PLCB4, CACNG2, CAMK4, CLK2, CHRNB1, NXPH2, F2RL2, FBXO22, GRM3, TGFBR2, LPAR1, ATP2C1, SKIL, CCL11, PPP1R9B, PLK2, TRPC4, GLI2, C4A, ASPH, EPHB3, ANAPC2, NOS1, AQP1, CLCA1, SRF, PTK7, RIC8A, QSOX1, TSC1, TRIB3, RTN4R, WNT4, TTN, CDK12, LEF1, NR1H4, DGAT1, WDFY3, GPX1, HLA-DOB, COL9A2, KCNJ3, FRZB, PDE9A, AGT, MYH7B, PRSS22, CARD11, RELN, CORO7, NCOA2, BCL10, ADAMTSL4, OTX2, GRIN3A, CAPN3, TGFB1I1, THY1, RASGRF1, ZFPM1, CXADR, FGF9, HOXD10, NTRK3, SMAD1, PDGFRB, TRPV1, FBLN2, TBC1D2, CD28, FIS1, TEC, ADH4, PDGFB, SALL4, STK11, ITGAL, SLC24A2, SLCO1B3, CACYBP, ABCC8, F2R, MAP3K8, SPTBN1, FOXF1

Column: pone.0190950.s002.csv--Unnamed_52
Genes (182): TSHZ3, GRIN2A, PREPL, NCKAP1L, CCR5, FGF9, ITGB5, ABCA2, GABBR1, ADCY6, ABCC10, COL1A1, MCF2L, EPHB2, PLD1, IL18, TGFB2, RANGAP1, SNTA1, ST6GALNAC2, FGFR3, WNT3, MSX2, SNCA, EPHA8, RASGRF1, TRPC4, AGT, TP53INP1, FOXF1, CALR, ANO2, MYLK, ADCY1, CACNG3, LRP6, NEURL2, KCNK13, MYO15B, GATA6, ANK2, LEF1, SVBP, TBX18, TBCD, FABP7, BTG1, NR2F1, SEMA7A, CAV3, PRKAR1B, CACNG5, FKBP1B, GABRG2, INHBA, COL7A1, NCOR1, ULK1, CALM2, PML, KCNH5, PLSCR3, CAMK2A, CD247, FKBP1A, DLG2, ATP1B1, ABCC2, MYOCD, FES, TNKS, CALCR, KL, CCBE1, OTX2, THBS1, TWF2, FGF20, NDE1, KCNQ3, LGR4, GHRH, PEBP1, P2RX1, PTPRO, BMP5, NGF, PRKCG, ARHGAP15, NDN, KLF4, PXN, BRAF, PTTG1, FSCN2, TIMP3, VEGFA, ALS2CL, IREB2, TBX4, BASP1, APC, PPT1, OBSCN, THEMIS, SLC27A2, NPVF, CLCC1, PRKACB, CACNA1C, CRHR1, HCK, MAPK8IP1, PALM, GABRA4, B4GALNT2, WNT4, CITED2, CFTR, ITGB1, GLI3, RASGRP2, OTOF, TLR3, TGFBR2, GCHFR, EDN1, GABRB2, GRIK1, THY1, F2RL2, PPARG, ATP1A2, APP, PRSS22, PTPN22, KCNN2, HAS2, SOHLH1, HTR2A, AIF1L, TRPV1, AHR, SON, BMP2, ADAM18, CCN1, IL23R, NRCAM, IHH, ADORA2A, GLI2, CRIM1, FGFR1, SLC38A6, FHOD1, RHOA, NR2F2, P2RY2, CRIPTO, USP6, C5, CLCA2, PKP4, SMPDL3A, MAPK14, INHBB, BCL2L11, ARF1, AGTR1, MCU, PNPLA3, PLCG2, CCL24, KCNMB3, SPOCK1, FZD9, STAT5B, EDNRA, PTEN, BMP3, APCS

Column: pone.0190950.s002.csv--Unnamed_53
Genes (180): SARAF, KCNK1, CAVIN2, YWHAB, ADAM12, HAS2, KCNT1, GRHL3, VPS16, PLCG2, FBP1, ADORA2A, MYL11, FGFR4, FERMT2, PLSCR1, DLL4, GHSR, EPHB3, CACNG5, NTRK2, IL1A, LRP5, FARP2, FGFR1, SHH, S1PR4, TMPRSS2, NPNT, PLXNB1, ABCG4, RASA3, OSR1, SLC8A2, CAMK4, TNF, AIF1, TBC1D10A, ALDH1A1, CSNK2A1, MAP2K2, GHR, SLC6A3, TACC3, GABRA4, PDGFRB, ATP6V1E2, CHRNA1, LEF1, TFAP2A, DCUN1D3, TXK, NTF3, GAB1, RARB, INHBB, TRPV1, PLA2G4A, SOBP, EP300, PLK2, ERMN, CADM1, PDE1C, FOXG1, MED1, SLC16A7, XRCC6, ATP6V1D, TNFSF11, CNR1, ARHGEF26, TEC, EXOC4, ANO5, RPS13, BCL10, VEGFA, ATP1B3, KCNC4, FGF6, DACH1, F2RL1, CHAT, MAP3K7, PDIA3, MAP2K5, AVPR1A, COL18A1, PKDREJ, EPHB2, ALDOC, HLX, P2RY11, ITSN1, THY1, SNX6, EPAS1, HIPK1, TGFB2, KCNJ15, VWF, DAPK1, LPAR1, P2RX6, ST3GAL2, HMGCR, NR4A3, SMAD1, FICD, COL11A2, DIAPH1, PDE1B, DAB1, SLC12A7, CLN3, KCNG2, SMAD3, PDX1, AFP, PREPL, DRD1, PARVB, GNA13, OXTR, PCDHB4, CACNG7, NKX3-1, CHRNA4, SDCBP, CAMSAP3, FGD2, ABCA2, NR2E1, QSOX1, EPHA4, CD302, FES, PCOLCE, ASPH, TACR1, CNIH2, MEGF10, MESP1, APOB, GIMAP5, CNGB1, FTO, ABCG1, PRKACB, KCNC3, GRM4, SLC11A1, ATP6V0D1, FGFR2, MAPK8IP1, KCNJ2, SHROOM1, PLEKHG1, P2RX7, LACRT, SLC4A5, PAK1, TEF, TRHR, MYOD1, GRAP2, GABRG1, LOXL2, SSTR2, F2R, MTPN, KLK8, GLP1R, ADAMTS1, AQP1, ALDH1A2, E2F4, PTGS2, PKD2

Column: pone.0190950.s002.csv--Unnamed_54
Genes (185): CTNND1, BMPR2, GHR, FBXO22, TAC1, SARAF, MYO6, PTK6, NKX2-3, CDKN1B, CACNB4, SLC26A3, JAK2, STAT5A, SLC1A3, GRIN2A, SLC8A2, NGDN, GLI2, GP5, AQP5, DGKH, PPM1A, TSPO, ARHGAP8, SULF1, SCNN1D, MYLK2, SMARCA2, BHLHA15, NUMB, P2RX7, PCYOX1, KCNB1, ABCC6, DPP4, TWIST1, GNAQ, FLT4, KCNK12, PDPK1, PCDHB5, GPR149, HIF1A, GRK1, PRKAR1B, PKD2, ALOX15B, ERBB2, ARHGAP15, GABRA6, ARL1, PIK3C2B, COL24A1, FGD2, FGFR2, MCU, SCN9A, ITGB1, TSC1, NDN, COL1A1, CD247, SRSF4, CACNA2D2, ACAP1, NOD2, GAB1, TRPC3, IL1B, FGFR4, EXOC4, RBP4, PML, PRKCG, SHANK2, ALB, OPRD1, TCF7, KCND2, LIMA1, WNT9A, S1PR1, CAPN3, WNT7A, GATA6, ST6GALNAC2, IGF1, ABCA2, TNS4, FGD5, TLR3, ARHGAP27, CD44, SLC16A6, ADORA2A, FXN, CACNG2, DDO, TEK, KLRK1, AFP, SAAL1, TGFB2, LHCGR, ARHGEF25, MAP2K5, LAMC3, TBX4, VEGFA, DVL1, P2RX4, NCKAP1L, MYH3, PBX1, ABCG1, PRKAR2A, ASS1, TIAM2, TMPRSS2, GHRH, GRIA2, TGFB1, SLC27A1, ADAM9, GABRR3, CLCNKA, RELN, TLX2, ATP2A2, CASQ1, PDE5A, MYH6, CLDN15, CD34, MAP3K9, NDRG2, VGF, TNIK, SYK, EPHA7, GH1, PLCD4, GJC3, CD36, PPP1R9B, NOTCH1, CD4, AVPR1A, TCAP, TRPM1, CX3CL1, EFNA5, APOL6, PMPCA, EDNRA, ATP13A5, PSEN1, HCN4, FES, LY9, KIAA0319, WNT2B, FURIN, SCAI, ATP13A3, NR2C1, PARVB, GADD45A, FRZB, RIT2, CACNA1S, ASCL1, ZFPM2, PLCG2, ACTN2, TBC1D7, ADGRF1, FOXO3, SMAD1, PDIA3, F2RL1, ABCC8, FIS1, SHROOM1

Column: pone.0190950.s002.csv--Unnamed_55
Genes (179): ARF6, ASAP1, MAP3K7, SLC25A4, CLK4, MMP8, C1QTNF6, EPHA4, FES, DLG4, TIPARP, COL11A2, HMOX1, GABRR2, CDON, FXYD2, TSC1, MYO18A, DMPK, FGR, STAT5B, P2RY2, ATP1A4, XCL1, CALM2, SLCO2A1, FGFR2, ASS1, ZDHHC13, DNMBP, SPOCK1, CD44, ALDH1A2, CDC42EP2, PCDHGC3, FSCN3, HSBP1, KCNA6, NBL1, PLCB2, NMU, TWF2, ESRP2, MAPK1, CHI3L1, GABRP, NPHS1, LRP6, WNT5A, CDH10, ADRB2, PAK1, AVP, CACNG5, STIM1, DOCK3, SHANK1, UCN2, ADCY7, MAP1B, SCN8A, FGF10, PTPRJ, MTPN, KCNF1, CHST5, ADAP2, PLXNB1, HOXA13, TULP1, P2RX7, ADGRA2, TNS4, STYK1, KCNN2, GNAQ, JAK2, CDKN1B, CEP120, SOX2, CXCR4, CAV3, SHANK3, BCL10, XIRP1, SLC27A2, ATP6V1G1, BTG1, ANXA3, MAP2K1, MYL12B, CACNA1A, ABCG1, FGFBP2, PRRX2, ENPP6, RNF10, TMEM38B, DGKD, DLX6, BMPR1B, NR2F1, GRIN2A, ETNK2, CDC42, BCL11A, EPHA7, CACNB4, ANO6, UQCRH, WDR1, OBSL1, KLKB1, MSH4, CTNNB1, GABRG2, TRPC3, KCNC3, SCAI, EDN1, APC, ADRA2A, KCNE3, THEMIS, ITGA6, NPY5R, ARHGAP8, GHRH, SEMA3A, FGF9, ACIN1, CACNA1S, KCNH5, RNF6, TP53INP1, RPS6KA1, HCN1, SLC27A5, KLHL3, KCNG1, CLCN3, C5, MEF2A, GATA6, RELN, PRKACG, BMP1, ITGB1, PTEN, TLN2, CAPN5, S1PR4, ARHGEF12, LAMA1, KCNQ5, MTOR, GRID2IP, KCNJ2, SOX9, TEK, EPHA5, HYAL2, GRIN1, EGR1, DPP4, IL1B, NTRK3, ATP2A2, CAMK2G, SKIL, ACTR3, USH1C, CDK5R1, SFTPB, CCKAR, C8B, NDRG2, AVPR1B, CACNG7

Column: pone.0190950.s002.csv--Unnamed_56
Genes (176): BMP5, TRPM1, ACHE, SIK1, SULF1, LIN7C, ADRB2, FANCG, GNAS, NKX2-5, DAB2IP, ACAP1, FKBP1A, KCNV2, TIAM2, CACNG7, HEG1, KHDRBS2, FLT3, SLC1A2, HLA-DQA2, PTPRO, FZD6, CDH1, JAG1, ERBB2, EFEMP1, RRM2, MAP1B, RGL1, TBC1D10B, INPP5J, SMPDL3A, FGF20, PPARGC1B, BCO1, KCNQ5, CHRNA1, DOK7, LEF1, KCNJ1, FGFR1, KCNJ2, APOL1, NFKB1, CLCN7, PRKCD, MICB, FOXL2, GRIN1, PBX1, WT1, SERTAD3, EPHB2, WDR62, FABP1, DACH1, TGFB1, C3, DLG5, TRIP6, MUSK, CCND1, ZP3, RSU1, CORO1A, ACSL5, P2RX3, CDC42, PRKCH, MFGE8, IL26, ACTA1, CXCL16, MMP8, FANCA, IHH, ATP6V1G1, ZBTB32, CLK4, KL, CRP, PAK1, GPIHBP1, BBS2, DDR1, FGFR2, GNA15, LPAR1, ITGB3, CACNA1C, NOD2, SRC, SLC1A5, IL17F, HEY2, RHBDL3, CLCN1, ADAM19, NPNT, GABBR2, CTNNA1, ATP5F1B, WNT11, DPYSL3, FOXO3, RPS6KB1, ADAMTS1, WNT3A, PLOD1, TACR1, MYH10, ARHGEF10L, KLRK1, RASA3, MYO18B, ATP2A2, EFNB2, LRRC26, TRPC3, NR4A3, KCNH7, TAF4, AKR1C1, EPHA4, STAT5A, FGD3, ARL1, HLX, CREB3, SHANK1, GREM1, TLN2, JPH4, CAMK2A, KLHL3, PCTP, ZCCHC14, KCNJ5, SRSF12, PLCH2, OPRL1, ST3GAL2, SLC12A5, LHX1, CNIH2, FBXO22, EPHA5, ASPH, PRKCG, RCAN2, ARHGEF18, PRKACG, MYL7, CCL5, TWSG1, ATP5F1D, RALBP1, MYH9, RGS5, FGFR3, CHRNA9, NMUR1, FHL2, CLEC4M, CALM2, ATP6V1B2, TRPV2, STK39, PLCG1, CNN2, OPRD1, SOX9, ROS1, ACVR2B, GJA5

Column: pone.0190950.s002.csv--Unnamed_57
Genes (178): NTN4, ITGA5, KLHL17, PTH, CASR, INHA, RAB3IL1, PKD2L1, ITGB1, MED1, ZER1, WNT3A, CCN1, ABCC2, RHOQ, VEGFA, RAPGEF1, COL9A1, MYH1, LHX1, KCNH5, CD27, SEPTIN7, GRIN1, CCL26, CYB5R4, GJB6, CASQ1, EFNB3, DICER1, SLC38A3, FLT3, INPP5J, CACNA1S, TGFB1, BDKRB1, CSF2, RHBDL3, ANO10, VSX2, WNT11, S1PR4, ZDHHC13, SLC12A4, PRRX2, MAP2K5, CXCL12, NUMB, ARHGAP8, MEGF10, ARHGEF17, SNCG, SCGB3A1, CTNNA1, ADCY5, SNTA1, GNAI2, TJP2, LRRC7, PDIA3, CASP6, CHRNA9, MAPK14, TGM2, MAP3K6, SRF, GLRB, SCN8A, HDAC7, RIGI, SLC22A12, FGF23, RASA3, CALU, NTRK2, ELANE, YWHAH, TSC1, SSH1, ATP5F1B, MINK1, RBM38, NCKAP1L, ADRB2, LCP2, IL13, GCH1, STAT5B, P2RX7, SRD5A1, HMOX1, BCL10, ACE, PDE1A, SLC4A3, PDLIM2, AHI1, ATP6V1A, DLG4, PARVB, MAPK1, ALS2, GCM1, LPAR1, NTRK3, BCL9L, HOMER3, KCNIP4, DPP4, IGF1, TIMM23, ERBB2, CDH1, GRIN3A, CRHR1, EPHA6, MAPK3, KCNG4, ADCY7, NMUR1, LMF1, CYBA, CACNB4, HCK, WNT10B, SRSF7, NEDD4L, PLCH1, MMP19, SLC39A14, TSHB, SLAMF7, DOCK7, HSPG2, FES, PTPN6, MYOG, PLCG2, TXK, FKBP1A, ENPP1, KCNC1, BARHL2, CDK5, HYAL1, HAND2, LAD1, APP, ABCC8, TFEC, NMRK2, HLA-DRB1, MERTK, THEMIS, PLXNA4, ZP3, RPS6KA1, CFTR, ATP1A3, FOXP4, BMPR1B, NLGN2, CNIH2, TULP1, MYH9, KITLG, NPNT, GLI2, TNNT2, EPHB4, KCNC4, AGTR1, SLC27A5, PRKCI, ADAMTS9, KLK13, SULF1, KCNJ4

Column: pone.0190950.s002.csv--Unnamed_58
Genes (172): DYRK1A, CAPN5, CACNA1S, TAOK2, FBLIM1, CHD8, VAV1, PDGFRB, PRKAR2B, TAC1, ITPR3, HYAL2, COL25A1, PLCH2, CCND1, SMAD9, USP19, BTLA, NME6, GNAS, FGFR2, CACNG2, VGLL2, AQP1, FKBP1A, PREX1, PTBP3, ST6GALNAC6, ARL1, GRIN1, GRIK1, CAV3, BMP5, CARD11, PTCH1, ACAP1, MET, DRD3, DRD4, DRD2, MED1, DAB2IP, KLK13, ATP1A3, RELL2, CAMK2A, PLD2, CDH2, CACNA1A, GPC1, APC2, FGD4, DOCK7, CDKN1B, MAPK8IP3, SLC4A10, UVRAG, FBP1, IGF1, ARHGAP27, PDGFB, CHRNA9, GLRB, FGF1, ANGPTL3, PPP2R1A, SPP1, RASGRP2, GOT1, HCN1, EDN1, SLC12A5, CDH1, PIK3C2G, STIM1, PML, MYH10, IL17C, WNT10B, FANCA, ALDH1A3, NLK, INPPL1, NTRK3, NFKB1, TACSTD2, ADCY3, NRP2, PDE1A, ITGB1, P2RX4, ADAMTS18, PRKAG1, ATP1A4, PTPN6, VEGFA, EPHA4, KCNG4, WNT16, SEMA4D, PPP3CA, CACNG5, TTYH1, PLXNB1, KCNJ1, PAX6, KCNC2, EDN2, TGM2, ITGA8, TBX18, WNT5A, FGFR3, FGD2, SIPA1L1, XCR1, DRD1, RANGAP1, MIF, WNT4, NCKAP1L, KRIT1, GRIA4, PPP2CA, WNT6, FGFR1, GPLD1, S100A8, TCF4, TRPC3, NR5A1, PLCG2, MC4R, TACR1, FLT4, HYAL3, CACNA2D4, ACADM, MYL11, SYK, BCR, MAPK1, TOMM40, AHI1, NOTCH1, KCNA7, FEM1B, KCNQ5, KCNK9, KCNJ2, PLA2G4A, ATP6V1G1, NECTIN2, KCNS2, P2RY6, VANGL2, APOA1, GHRH, ATP13A4, ABI2, CAV2, GABRA5, ADD1, MATK, PTK6, MAP1B, DVL1, DOK7, HOXD10, DMPK, CRIPT, SPARC

Column: pone.0190950.s002.csv--Unnamed_59
Genes (170): PLCG2, DYRK1A, NRGN, CHST8, ARHGEF2, THY1, EFNA1, CYP7B1, CRYAA, NMRK2, ADAMTS1, PARVG, RALGAPB, ANO8, DLG1, AGTR1, ATP5F1B, NCOA6, F10, BEST3, GRM5, DVL1, KCNH7, EPHA4, P2RX7, CACNA1A, WNT11, GDPD3, ALOX12, TBC1D10B, SORT1, BMPR1B, ACSL5, ATP1A4, KCNMB1, LPAR1, CD247, KCNS2, PDGFB, WNT5A, ZAP70, F2, SLC16A3, PSRC1, KCNH2, GLI2, AGT, SCARA3, NHERF4, KCNJ16, HCK, MESP1, ADCY7, OPRL1, MYBPC2, EPHB2, HMOX1, KCNK16, SHANK1, FBLIM1, ITGB1, MICB, SLC26A3, KCNJ3, EFNA5, P2RX3, FGF6, NEFM, CD9, IGFBP3, CAMK2A, TRPV1, ADRB2, SIPA1L1, ENPP7, BMP5, GATA6, ANG, CHRNA9, RBCK1, ACTN4, COL1A1, TTYH2, ANGPT4, MAPK1, COLQ, ATP12A, ALDH1A1, OXTR, WIPF3, CHAT, ADCY3, AVPR1B, ATP2B4, CXCR4, AHR, GABRA4, ARHGEF33, LRP1, TDRD7, ATP1A1, APOA4, ARHGAP35, SLC24A2, LIF, GNA13, SLK, CD44, NOS1, CSF1R, TGFB1I1, DSG1, CBY1, ACTA2, ARHGEF17, ADGRG7, DOK7, DEAF1, CNGB1, ALB, RBM38, HTR1A, FZD3, SEMA3A, CASQ1, KCNS1, ABI1, BCL11A, SLC27A4, SARAF, HSD17B12, MEGF10, GLI3, PNLIP, TAF4, SCN2B, CALCA, SETD2, VWC2, DPP4, CDH20, ERBB2, PRKCZ, TBX5, PPARA, TCHP, ROR2, FHL2, HYAL2, CDH2, FKBP1A, TLL2, MT3, ADGRA2, LAMP5, WFS1, SNX13, TFAP2C, FCER1A, SERPINF2, NEUROD1, ILK, TFAP2A, LIG4, ADRA2A, WNT3A, CLSTN1, TIE1, CPT1A, MS4A2

Column: pone.0190950.s002.csv--Unnamed_60
Genes (168): PAK1, BMP5, TBX5, ADGRD2, SNX3, PLEKHA8, BMP2, TEK, HES5, PLPP3, EXOC4, PLA2G4A, IL6R, SYK, PLCE1, KCNK16, FGFR2, SHANK2, ADRB1, ADAP2, CDK1, MUC20, TGFB1, FGFR3, PLCH1, HLA-DQA2, PARVG, PRRX1, IGFBPL1, APBB2, DRD5, BMP10, CACNA1S, DOCK7, KCNJ13, ERBB2, ITGB1, HNF1B, ASPH, CHAT, GRIN2A, OSM, ITGA8, PTEN, HIF1AN, SMAD7, ATP1A3, PSEN2, MYL6, SYDE1, SLC18A2, LTBR, F10, INHA, MEGF10, LIF, ATP12A, WNT2B, CLCN2, HDAC2, CACNG3, VAV1, LBP, KCNK3, KCNMB1, RAC3, NETO1, SOX9, TLN1, PLA2G4D, COL1A1, NCKAP1L, ATP2A2, KCNG2, LAMP5, ARHGAP27, GPLD1, LEF1, SCNN1A, PLS1, PCSK4, ATP2A3, PLEK, SLC6A1, TBC1D31, CAMK4, TFAP2A, SSH1, GABRR1, NF2, ARHGEF4, ANG, PKD2L1, FHL2, DVL1, PNPLA2, PTPRO, LRP5, APOL1, PDE3B, MINK1, PPM1A, CAD, THBS4, NECTIN1, VEGFA, FKBP1A, NID1, MMP8, CARD9, ATP1B2, CACNG7, HOXD10, PROZ, PLCH2, SLC39A13, WNT4, VEGFC, CACNA1A, OTOR, RRAD, CRIPTO, PKN2, CPT1B, SLC12A3, ADCY5, HMOX1, DLL1, KCNG4, C5AR1, ABCB5, MAFA, FGD2, RAB25, COL8A1, ESAM, MYOD1, NPY1R, MAPK1, GLI3, BBS4, ECE1, PDGFB, CPEB1, HMGCS2, RALBP1, FGF7, PAPLN, CLCN6, DRD2, KCNK2, NLRP3, AGT, CCN1, MEF2A, LHX9, MAP1B, TRPM6, HK1, TXK, AVPR1A, COL5A3, ITGA9, DAPK1, CACNB4, WNT11, ARHGEF10, KCNN2

Column: pone.0190950.s002.csv--Unnamed_61
Genes (170): KCNS2, GRIN1, AKR1A1, NOBOX, SLC24A4, ATP2A1, SORT1, AKT1, RBM38, MYO1E, LAMB3, CDK1, CDH10, PRKACB, ILK, GRIN2A, SMAD2, KCNS3, PDGFRB, ALB, HDAC5, ADAMTS8, LINGO1, INHBA, AJUBA, NPC1, C5AR1, ANKRD1, F2R, ABCC5, NKX2-1, MYO6, CAPN3, MAPK8IP3, SHANK1, RALBP1, FXYD3, ATP1A4, CHRNA9, CHRNB1, BMPER, RAC3, IHH, PEMT, BMPR1B, ADAMTS1, P2RX1, EPB41L5, SLC26A6, SALL1, PROZ, ATP6V1F, CACNA1B, CELSR2, CD27, KCNAB2, SLC25A20, NOTCH1, NCOA2, MYOD1, SCN8A, PLCG2, REG3A, IL23A, TLN1, AHR, PTK2, CAPN5, MYH6, ADCY5, HSD17B3, FGFR3, TP53TG5, HOXD13, PSEN2, SLC25A13, PPP2CA, COL11A2, PPP1R13L, ZNF488, CALM2, FOXD3, TMPRSS15, SLC12A6, PSEN1, MAP3K1, PFDN5, CHRNA1, EPHB2, FGF9, PTK7, KCNS1, EAF2, BEST1, DRD4, RCC1, TRIM33, YBX1, KCNK13, ADAM19, TAB2, MYLK2, SEMA3A, COL27A1, FERMT1, ADCY4, CCL19, CLIC3, TMEM123, SLC1A5, HTT, SEMA4D, P2RX7, WNT9A, GPLD1, KCNJ13, TRPC3, NCKAP1L, FGD4, CLCN3, ELANE, SLC30A8, PLD2, ATP2A3, PRKAR2B, HSPD1, ARHGEF19, SOX9, SOX8, NUMB, LIG4, SNRK, LCP2, RBCK1, MUSK, CCKAR, BACE2, GSK3B, TBC1D15, SLC24A2, MYOG, OSM, OPRD1, GPR149, GRID2IP, C1QTNF7, ANGPT4, FOXP4, PLCH1, ADCY6, KCNH4, LHX1, PLA2G4E, PDGFB, ERN1, LAMTOR2, PRKAR1B, NOD1, KIF26B, FGF10, CAV3, BARHL2, CTSB, ADAMTS6, CCL26, FOXA1, DBH, SHANK3, GUCY1A1, TLN2

Column: pone.0190950.s002.csv--Unnamed_62
Genes (165): BMPR1B, SLC27A4, TGFBR2, ATP1A3, KIF26B, LTBR, CCR9, FGD4, CCL26, CTDNEP1, FLT4, PKD2L1, ADAMTS1, TMPRSS15, GUCY1B1, KCNK5, PTK2, ITIH4, ABI3, MS4A2, CASR, DLG4, P2RX7, PKD1L3, EPHB6, CXADR, PITPNM1, HIPK2, MSH4, HAP1, GRM5, BHLHE23, CHAT, MAP1S, DOK5, AQP11, TPCN2, ATP13A1, NCKAP1L, DAB2IP, CD4, CHRNA9, ABCC5, PRSS53, FGF20, BMPER, PRKAR2B, PLCD3, SOX9, SPAM1, SLCO4A1, KCNK1, VEGFA, TXK, LRRC7, LEF1, RALGAPA2, CACNG3, ENPP7, ALS2, WNT7A, IL18, TRPC1, SEMA4F, IHH, MAMSTR, DRD1, CNIH2, ESR2, KATNA1, HES1, TAF4, TUSC3, ATP11A, P2RX1, TGFB1I1, WNT5A, EDAR, ARHGEF16, NR2F2, FAIM2, ADRB2, MICA, ERBB2, UMOD, ANO9, PSEN1, BCL10, KIF13B, ILK, THY1, SLC12A5, BCL11A, GRK2, ATAD1, KCND2, CTSV, PTPRO, PLD2, RYBP, F2R, NOX3, FGFR2, EMX1, SLC1A2, TGFB2, MYOD1, PDE1B, HLA-DRB1, ATP12A, DMC1, TEK, CLVS1, ADCY4, GAS2L1, CLCA1, HTRA1, PRKD1, GAL, PREX1, SOX8, SIK1, DVL1, DICER1, ABR, PRRX2, ERC1, AQP1, FGF10, KCNQ5, SLC13A1, ABI2, PRKCI, FERMT1, AVPR1A, NISCH, TWF2, BCL9L, PCSK2, KCNT1, TRPM8, ACVR2A, MAP1B, HMOX1, NECTIN2, OCA2, LUM, FOXD1, PLA2G5, SMAD7, NUMB, SPP1, SRC, MYL3, KCNJ14, PAK1, VWC2, IGFBP3, NOX4, MAPK1, MCF2L, PPP2CA, TNC, TBX5, ATP6V0A4

Column: pone.0190950.s002.csv--Unnamed_63
Genes (172): SPP1, HDAC5, PRKAR2A, RALGAPB, SIPA1L1, MMP17, TEK, ENAH, PRKAR2B, MUSK, CCDC88A, ATP11A, ARPC4, ATP2A3, DICER1, SLC17A3, KRAS, WNT3A, RAPGEF4, GABRG2, SLC11A1, SHANK1, BCL11B, HES1, IGF1, SLC1A7, PBX1, BASP1, DSG1, PTPRF, TGFB1, PRSS53, PAX2, RGS9, TNFRSF11A, ST14, CDK1, STMN4, ABR, TRIB1, CARM1, CAPN5, TRPV1, ZPBP2, CHRM3, PRKCG, USP6, POPDC1, ABI3, GPR149, SP7, MCU, C1QB, HLA-DQA2, ENPP7, APOA2, MYO1A, MYL1, TSPO, HDAC1, CPLX3, SYK, STX1B, AGTR1, EPHA8, CDH2, SEMA4F, KCNQ3, SOS2, KCNK1, SERPINB9, STRA8, MAP3K1, ARHGAP31, EFNB3, DRD1, KCNH7, MYOCD, PAG1, NF1, APOD, CNP, NCF4, JPH3, ACTG1, FANCG, MCHR1, GABRA2, COL17A1, ATP2A2, CYTH3, CACNG2, CFTR, ENPP1, TCF21, KCNMB1, TDP2, FGF9, PXN, KATNA1, SCN2A, NDUFB9, ABCB6, GNAQ, CXCR4, ZAP70, OXTR, FGFR1, MET, EAF2, CASP2, TNF, LAMC2, CACNA1S, DRD2, CLCC1, APOE, DYRK1B, CD163, ATP6V1F, PLEKHG5, CCR1, VEGFA, RGS12, SLC5A6, MCF2L, CHRM1, NLGN2, FOXD2, MS4A2, LRP5, NTF3, NCKAP1L, HCRT, ATP6V1H, EFNA5, LMNA, FOCAD, IL6ST, WT1, NECTIN4, PDGFRB, INHA, RASIP1, KCNE4, FGFBP1, MINK1, PDE4A, KCNN4, KIF13B, GIMAP5, WNT5A, GABBR2, TRPC7, ANGPTL3, CCKAR, SLC8A2, HIF1AN, FOXA1, SLC7A4, ATP4A, CAV3, AQP1, KCNJ5, HSPG2, GRK2, CLCA2, BMPER, JAM3, ACTN3, EDNRA, CAV1
